Paper: PMC3191433
Source: Rummagene, which extracts columns of genes from supplementary tables. Genes are given as human symbols even where the study used another organism, and not in the table's order.

Column: bmjopen-2011-000087.nxml--Gene
Caption: monoamine hypothesis of depression: SLC6A4, TPH2, COMT, MAOA and the dopamine receptor genes DRD1–DRD5 (**table 2**)  Interaction (G×E) and correlation (rGE) between genetic variants of genes of monoamine neurotransmission and measures of early development (G×EDev, rGEDev)* and of social environment (G×ESoc, rGSoc)† and gender (G×Sex) on current depressive symptoms (Hopkins Symptom Check List score), and genetic association with Hopkins Symptom Check List score in the complete study sample from the NFBC 1966 (All)SLC6A4TPH2COMTMAOADRD1DRD2DRD3DRD4DRD5
Genes (9): COMT TPH2 DRD3 MAOA DRD4 SLC6A4 DRD2 DRD5 DRD1
